Paper: PMC5490152
Gene lists read by software from the paper's tables and supplementary files (Rummagene). Names were converted to human gene symbols, whatever the organism studied; row order is not kept.

Column: 13046_2017_554_MOESM1_ESM.docx-0-Antibody_name
Caption: Western blot was done according to the standard protocol as described previously [3**1**]  List of primary antibodies used in the study. (DOCX 16 kb)
Genes (9): CD34, CXCL8, GAPDH, IL6, MMP2, MMP9, PCNA, RERG, VEGFA
